Source: Rummagene, which extracts columns of genes from supplementary tables. Genes are given as human symbols even where the study used another organism, and not in the table's order.

Genes (18): ALPL, BST1, CD93, CPPED1, CREB5, CRISPLD2, CSF3R, CXCR1, DYSF, FPR1, G0S2, HPSE, LILRB2, MME, PDE4B, SIGLEC5, SLC22A4, SLC25A37
Column: Table1.docx-1-Gene_symbol

Genes (19): AKT1, AKT2, ATG7, CLEC6A, CSF3, CTSG, CXCL8, CYBB, DNASE1, ELANE, ENTPD4, F3, HMGB1, IL17A, IL1B, IL6, IRAK4, TECPR2, TNFRSF10C
Column: Table1.docx-1-Gene_symbol_1

Genes (19): ITGAM, ITGB2, KCNN3, MAPK1, MAPK3, MPO, MTOR, PIK3CA, PTAFR, RIPK1, RIPK3, SELP, SELPLG, SIGLEC14, TLR2, TLR4, TLR7, TLR8, TNF
Column: Table1.docx-1-Gene_symbol_2

Genes (11): CEACAM3, CXCR2, CYP4F3, FCAR, FCGR3B, FPR2, KCNJ15, MGAM, MMP9, PADI4, S100A12
Column: Table1.docx-1-Gene_symbol_3

Paper: PMC12226468
